Gene lists read by software from the paper's tables and supplementary files (Rummagene). Names were converted to human gene symbols, whatever the organism studied; row order is not kept.

Genes (690): AAGAB AAMDC ABCB6 ABCC12 ABCC3 ABCF1 ABHD4 ABL2 ACAA2 ACAT1 ACAT2 ACLY ACP2 ACSL3 ACSS2 ACTB ACTC1 ACTR8 ADAM17 ADAM9 ADAR ADCK5 ADGRG1 AEBP2 AHCYL2 ALG5 ALKBH4 ALPL ANKRD13D ANKRD28 ANKRD50 ANP32B ANXA9 AP3B2 AP5M1 APEH ARAF ARF5 ARHGAP18 ARHGEF1 ARHGEF40 ARMH3 ASS1 ATG101 ATL1 ATP10D ATP13A1 ATP6V0D1 ATP6V1G1 ATPAF1 ATXN2L AURKAIP1 BAG1 BAG2 BAG3 BAZ1B BBC3 BBS7 BCAS2 BCAT2 BCCIP BCKDK BCL7C BLTP3A BLTP3B BMP2K BOP1 BRD3 BTBD1 C1GALT1C1 CA12 CAPN15 CAPRIN1 CASP2 CASP3 CBX3 CCDC22 CCDC6 CCDC93 CCN1 CCS CCT2 CD55 CD63 CD70 CDC45 CDC50A CDC5L CDH6 CDK1 CDK13 CDK19 CDK2 CDK4 CDK9 CDKN1A CDKN2C CDKN2D CEP192 CEP63 CEP76 CFAP298 CFL2 CHAF1B CHD1L CHD2 CHEK1 CHL1 CHMP4A CHMP4B CHRAC1 CHST14 CIAO3 CLCN6 CLDND1 CLIP2 CLNS1A CLPP CLPTM1L CLPX CLSTN1 CMAS CNKSR2 CNTN1 COA1 COA4 COG1 COL5A1 COL6A2 COL7A1 COMMD2 COX16 COXFA4 CPSF2 CRELD1 CRYL1 CTBP2 CTDSP1 CTPS2 CWC27 CWF19L1 CYB5R1 CYP3A5 CYP51A1 DCAKD DCK DCP1A DCTN2 DDX1 DDX19A DDX19B DDX42 DDX54 DDX55 DDX56 DDX59 DEGS1 DHCR7 DHX35 DHX8 DMAC2 DNAAF10 DNAJB1 DNAJC8 DNLZ DNM1L DNM2 DNMT1 DPCD DPH1 DPH2 DPY19L1 DPYSL4 DSP DUS3L DUSP3 DYNC1LI1 DYNLRB1 ECH1 EEF1AKMT1 EEF1AKMT2 EHMT1 EHMT2 EIF2AK4 EIF2B3 EIF2D ELAC1 EMC7 ENO2 ENTPD6 ENY2 EPB41L1 EPHA2 EPM2AIP1 ERCC5 ERI1 EXD2 EXOSC9 FAM120A FAM50A FARP1 FASN FAU FBXL12 FDFT1 FDPS FEM1A FEN1 FH FHIP2B FHIT FKBP11 FMC1 FMNL3 FRYL FTL FTSJ1 FTSJ3 FUNDC2 FURIN G3BP1 G3BP2 GABARAPL1 GALK1 GALNT10 GBA1 GCLM GEMIN7 GFAP GFOD2 GGH GGT7 GHITM GINS3 GLRX GLUL GMPS GNE GNL1 GNL2 GNPAT GOLT1B GPKOW GPX4 GREM1 GRK2 GTF2E1 GTF2H2 GTF2H3 GUF1 GXYLT1 H2AC20 HAT1 HCFC2 HDAC8 HEATR5B HINT1 HLTF HM13 HMBS HMOX1 HNRNPA0 HNRNPDL HSD17B12 HSD17B7 HSDL1 HSPA5 HUS1 IDI1 IFNGR1 IFRD2 IGFBP3 IKBKG IL18 IL1A ILK IMPDH2 INPP5B INTS2 IQGAP2 IQGAP3 IRAK1 IRF2BP1 ISCU ISOC2 ITCH ITFG1 ITGA2 ITGA3 ITGA6 ITGB4 ITPR3 ITPRIP IVD JAK1 KATNBL1 KCNAB2 KCTD15 KDM1B KDM2A KDM5C KDSR KEAP1 KIF23 KIF2A KIF2C KIF3C KIF4B KIFAP3 KIFBP KPNA2 KPNA4 KPTN KYAT1 LAMTOR1 LAMTOR4 LCN2 LDHAL6B LDHB LDLR LIG1 LLGL1 LRRC15 LRWD1 LSM4 LSS LTA4H LUC7L3 MACROH2A1 MAD1L1 MAGED1 MAP1S MAP2K1 MAP2K2 MAP2K4 MAP2K5 MAP3K1 MAPK14 MASTL MAT2A MCAM MCCC1 MCM2 MCM5 MCM6 MCM7 MECP2 MED1 MED15 MED16 MED17 MED24 MED4 MEN1 METAP2 MGST1 MICU1 MKLN1 MKRN2 MLF2 MLH1 MMAB MMUT MND1 MORC3 MORC4 MPDZ MRPL30 MRPS33 MRPS5 MRPS7 MSH6 MSMO1 MTA2 MTA3 MTHFD1 MTHFD2 MVD MYH10 MYO18A NADSYN1 NAGPA NAPG NBEA NCAM1 NCAPH NCF2 NCOA5 NDUFAB1 NECAP1 NECTIN2 NEMF NIBAN1 NLE1 NLRX1 NME3 NOB1 NOL8 NONO NOP10 NPC1 NPM3 NPTX1 NRP2 NSDHL NUF2 OGFR OSBPL9 OTUB2 OTUD6B OXR1 PACC1 PAPSS2 PARP1 PARP12 PARP16 PAX6 PCBP2 PCCA PCYT2 PDCD4 PDCD7 PDE12 PDE6D PDLIM5 PDLIM7 PDP1 PDS5A PDSS2 PDZD11 PEX16 PEX5 PGAP1 PGK1 PGK2 PGLS PHF6 PIBF1 PIK3R1 PIN1 PITPNM1 PLGRKT PLIN3 PLPBP PMF1 PMS1 POGZ POLD2 POLG POLR2B POLR2D POLR2J POLR2L PPM1F PPME1 PPP1R9B PPP3R1 PPT1 PRIM1 PRIM2 PRMT3 PRP4K PRPF38B PRPF4 PRPF6 PSMB8 PSMC1 PSMC2 PSMC4 PSMC5 PTAR1 PTBP1 PTBP3 PTPMT1 PTPRK PUM1 PUS7L PXK PXN RAB24 RAB4B RACGAP1 RAF1 RALY RANBP9 RAP1A RASSF2 RBBP7 RBM15 RBM23 RBM3 RBM45 RBM4B RBX1 RCN3 RDH10 RECQL4 RECQL5 RFC3 RFC4 RFC5 RHOB RIC8A RIPK2 RNF181 RNF44 RP2 RPL19 RPL23 RPL23A RPL24 RPL27A RPL31 RPL39 RPL6 RPL7 RPS14 RPS24 RPS27 RPS9 RPUSD2 RRM2 RRM2B RRP15 RSU1 RTCB RUVBL1 RUVBL2 S100A1 S100A13 SAE1 SAFB2 SCMH1 SCYL2 SDF2 SDF2L1 SEC31A SEL1L3 SELENOO SEMA4F SENP3 SERPINB9 SERPINE1 SERPINE2 SH3BGRL SHCBP1 SHMT1 SHPK SIDT2 SIRT3 SIRT5 SLC16A3 SLC25A21 SLC25A23 SLC25A30 SLC25A33 SLC25A51 SLC29A1 SLC2A1 SLC37A4 SLC38A1 SLC38A10 SLC39A6 SLC4A7 SLC60A2 SLTM SMAD3 SMAP2 SNRNP40 SNX14 SNX17 SNX3 SQSTM1 SRGAP1 SRPRA SRR SRRT SSR1 ST3GAL2 STAMBP STAMBPL1 STARD4 SUMO1 SUPT16H SUV39H2 SUZ12 SWAP70 SYNM TAF12 TAGLN TAMM41 TAOK2 TAOK3 TAX1BP1 TBCK TBL1X TBL1XR1 TBL2 TENT2 TGM2 THBS1 THOC6 TIMCC TK1 TKFC TMED10 TMED3 TMEM102 TMEM120A TMEM14C TMEM181 TMEM259 TMEM33 TMEM63A TMEM87A TMPO TMX2 TMX3 TNFAIP8 TNFRSF10B TNFRSF21 TNPO3 TNS1 TNS3 TOE1 TOP2A TP53BP1 TPP1 TRAF6 TRAPPC9 TRIM25 TRIM28 TRIM4 TRIP4 TRIT1 TRMT10A TRMT1L TRPC4AP TRUB1 TSEN34 TSFM TSLIG3A TSPAN15 TSR1 TTC39C TTC4 TTI1 TTLL12 TXNDC15 TXNDC9 U2AF1 UBA2 UBA7 UBE2D1 UBE2G1 UBE2H UCK2 UCKL1 UHRF1 UNC93B1 UPF1 UPK1B UPP1 USE1 USH2A USP10 UVRAG VAMP5 VPS37B VSIG10 VTI1B WDHD1 WDR12 WDR24 WDR45B WDR46 WDR76 WFS1 WIPI1 WTAP XIAP YBX3 YIF1A YIPF4 YIPF5 ZBED8 ZC3HAV1L ZCCHC3 ZMYM2 ZMYND8
Column: mmc2.xlsx-ST1C-Symbol
Caption: of SADS-CoV infected Vero E6 cells was performed at 24 hpi (Figure S2 and **Table S1**)  Table S1. Proteome data, related to Figure 6(A) Challenge-vs-Control_all. (B) PCA_data. (C) Challenge-vs-Control_DEPs. (D) SADS-CoV-vs-Control_all_Valcano. (E) Cytohubba_rank. (F) Heatmap_data

Genes (13): CDK2 CDK4 CDKN1A COL6A2 EPHA2 IKBKG ITGA2 ITGA3 ITGA6 JAK1 PIK3R1 RAF1 THBS1
Column: mmc2.xlsx-ST1E-Unnamed_1; mmc2.xlsx-ST1F-Protein

Paper: PMC9581643
